Paper: PMC11213914
Source: Rummagene, which extracts columns of genes from supplementary tables. Genes are given as human symbols even where the study used another organism, and not in the table's order.

Column: 41419_2024_6849_MOESM2_ESM.docx-5-Supplementary_Table_5_NET-related_genes
Genes (35): CARD11, ACTB, AKT1, CLEC7A, CAT, CCL3, CAMP, C3AR1, CFTR, CCL5, CEBPB, CLEC4E, CD44, CD177, CXCL2, CCDC25, CASP1, CD274, ACTN4, CSF3, ACTG1, CXCL1, AKT2, CCL4, CCL2, CLEC6A, C3, ACTN1, SGK1, AZU1, C5AR1, ATG7, CTSC, CTSG, ARPIN

Column: 41419_2024_6849_MOESM2_ESM.docx-5-Supplementary_Table_5_NET-related_genes_1
Genes (35): IL6, IL33, IL17A, CYBB, ITGAM, DNAJB1, H2AX, F2RL2, HRG, IRAK4, ITGB2, IL5, IL36RN, IL33R, IL12A, KCNN3, HIF1A, GSDMD, HMGB1, F3, ENO1, FGL2, FCGR2B, ILK, CXCR4, FCAR, CXCL8, IL1B, IRF1, ITGB1, GPBAR1, DEFA3, DNASE1, ELANE, ENTPD4

Column: 41419_2024_6849_MOESM2_ESM.docx-5-Supplementary_Table_5_NET-related_genes_2
Genes (32): LTF, KLF2, PADI4, ORAI1, NFKBIA, PF4, LYZ, MAPK1, MNDA, MCOLN3, MPO, MYH9, PIK3CA, MMP9, OPA1, KRT10, MAPK3, MAPK7, NOX4, MFN2, MFN1, MYD88, MAPK14, P2RX1, NLRP3, LPAR3, PARVB, LDLR, LCP1, NFE2L2, NFIL3, MTOR

Column: 41419_2024_6849_MOESM2_ESM.docx-5-Supplementary_Table_5_NET-related_genes_3
Genes (31): TIMP1, PKM, SELPLG, SOCS3, WASL, SELP, TNFAIP3, TLR4, S100A12, TLR8, S100A9, STAT3, TKT, SGK1, TLR2, PROCR, TLR9, S100A8, SIGLEC14, RIPK1, SYK, RIPK3, SUCNR1, SPP1, S1PR2, TICAM1, SRC, TLR7, TNF, PTAFR, PRTN3

Column: 41419_2024_6849_MOESM2_ESM.docx-6-Supplementary_Table_6
Genes (12): DUSP1, DUSP7, DUSP6, DUSP10, DUSP9, DUSP8, DUSP16, DUSP2, DUSP4, DUSP3, DUSP14, DUSP5

Column: 41419_2024_6849_MOESM2_ESM.docx-7-Supplementary_Table_7
Genes (45): HK3, ATP6V1G1, ATP6V1C1, COX4I1, AKR1A1, FBP2, COXFA4L2, GAPDH, ATP6V0D1, MT-CYB, NDUFA9, COX8A, SUCLA2, COX10, PCK2, PDHB, NDUFB5, ACSS1, MINPP1, ATP5PD, COX7A2L, ENO4, MT-ATP8, ALDH9A1, NDUFB10, NDUFS6, IDH2, LHPP, GPI, ATP6V0A2, LDHA, ATP5F1B, MT-ATP6, FH, CS, ADH1C, PGAM2, OGDH, SDHA, UQCRHL, G6PC1, NDUFV3, COX6B1, NDUFA13, ATP4A

Column: 41419_2024_6849_MOESM2_ESM.docx-7-Supplementary_Table_7_1
Genes (44): UQCRB, G6PC2, ATP6V1D, IDH3B, DLAT, ATP6V0A4, COX6B2, CYC1, ATP4B, DLST, SDHA, ACSS2, ALDH2, SDHB, COX5A, ATP6V0D2, ATP6V1A, COX11, ATP5F1C, MDH1, NDUFB6, ACLY, HK1, NDUFA1, PGAM4, ATP5ME, ATP6V1G3, NDUFA5, NDUFB11, PCK1, PDHA2, LDHB, ADH7, PKM, NDUFS7, ALDH3B1, NDUFB1, COX7B, ALDOC, GAPDHS, ATP5PB, PFKM, NDUFA10, MT-CO3

Column: 41419_2024_6849_MOESM2_ESM.docx-7-Supplementary_Table_7_2
Genes (43): SDHB, PFKP, NDUFAB1, ATP5MC1, ALDH3A2, UQCRQ, G6PC3, ATP6V1B1, PGK2, PDHA1, IDH3G, NDUFB2, COX15, DLD, ATP6V0A1, MDH2, PKLR, COX5B, COX6C, PCK2, HK2, ADH4, NDUFS8, COX7B2, ATP6V0E1, ATP6V1E2, ENO3, NDUFB7, LDHC, NDUFC1, MT-CO1, ALDH3B2, SDHC, ACO2, GALM, ATP5F1D, NDUFA6, ALDOA, ATP5MF, NDUFA2, ATP12A, ATP6V1G2, UQCRC1

Column: 41419_2024_6849_MOESM2_ESM.docx-7-Supplementary_Table_7_3
Genes (43): NDUFV1, COX7C, ATP6V0E2, IDH3A, UQCR10, ATP6V1E1, ATP5MC2, ADH1A, PDHB, ALDH1A3, NDUFB8, ADPGK, ACO1, ALDOB, NDUFA11, COX17, SDHD, PGM1, ATP6V1B2, ALDH1B1, HKDC1, NDUFA7, SDHC, ADH5, COX7A1, ATP5MG, NDUFB3, PPA2, PC, COX6A1, UQCRC2, NDUFA3, ENO2, ATP5F1E, ATP6V1H, LDHAL6A, NDUFC2, SUCLG1, PFKL, MT-CO2, ATP6V0C, PGK1, PDHA2

Column: 41419_2024_6849_MOESM2_ESM.docx-7-Supplementary_Table_7_4
Genes (43): ALDH7A1, UQCR11, NDUFV2, LDHAL6B, OGDHL, PPA1, PCK1, NDUFA8, COX7A2, ALDH3A1, NDUFC2-KCTD14, FBP1, DLAT, NDUFB9, ADH6, UQCRH, GCK, UQCRFS1, NDUFA12, SDHD, TPI1, ATP6V0B, ADH1B, SUCLG2, COX6A2, ATP5F1A, ATP6AP1, TCIRG1, ATP6V1C2, PGAM1, COX8C, COXFA4, ATP5PO, ATP6V1F, ATP5MC3, ATP5PF, COX4I2, ENO1, IDH1, BPGM, NDUFB4, PDHA1, PGM2

Column: 41419_2024_6849_MOESM2_ESM.docx-8-Supplementary_Table_8
Genes (54): CHMP4A, EEF1A2, BCL2, HMOX1, CTSA, HGF, ATP6V1H, FOXK1, LEP, CHMP4B, FEZ2, CLU, BOK, FEZ1, IL10RA, ATP13A2, IL10, BECN1, DAPL1, LEPR, SYNPO2, EIF4G1, DAP, EEF1A1, KDM4A, CASP3, ADRA1A, ATG7, STUB1, GATA4, HTR2B, ATG5, EHMT2, PLK3, HERC1, SNRNP70, SNCA, CLEC16A, BMF, HSPA8, BAG3, CAPNS1, CAPN1, FOXK2, EIF4G2, GFAP, KIF25, KLHL22, EIF4E, CPTP, AKT1, GOLGA2, EIF4G3, LAMP2

Column: 41419_2024_6849_MOESM2_ESM.docx-8-Supplementary_Table_8_1
Genes (54): TAB3, TIGAR, TLK2, ZKSCAN3, RRAGA, SIRT2, TAB2, TBC1D14, POLDIP2, WDR6, SEC22B, SCFD1, PARL, LZTS1, TP53, MAGEA6, OSBPL7, RNF41, LRRK2, MTOR, NEDD4, RASIP1, TSC1, MET, TREM2, MTMR3, NUPR1, TSPO, MTM1, RNF5, MCL1, MTMR4, MTMR8, RUBCN, WASHC1, USP30, QSOX1, STAT3, SMCR8, MTMR9, USP36, PTPN22, PINK1, TMEM39A, TSC2, NLRP6, NRBP2, PHF23, PIK3CA, MAGEA3, NPC1, SMG1, UBQLN4, MT3

Column: 41419_2024_6849_MOESM2_ESM.docx-8-Supplementary_Table_8_2
Genes (56): ATG2B, MEFV, LRSAM1, ATG13, DHRSX, ADRB2, MTDH, HSPB8, ENDOG, KAT5, ACBD5, FBXO7, LARP1, KDR, DAPK1, BNIP3, MUL1, IL4, ATG16L1, ELAPOR1, MAP3K7, GSK3A, CAMKK2, HIF1A, CERS1, C9orf72, FOXO3, EPM2A, CALCOCO2, BNIP3L, DCN, MAPK3, AMBRA1, BAD, IRGM, IKBKG, DEPDC5, LACRT, IFNG, GSK3B, BCL2L11, NOD1, MOAP1, HTT, MID2, GPSM1, ARFIP2, TOMM7, GNAI3, FOXO1, ATF6, FYCO1, FLCN, ATG2A, HMGB1, NOD2

Column: 41419_2024_6849_MOESM2_ESM.docx-8-Supplementary_Table_8_3
Genes (56): SESN3, IFNA7, TICAM1, SLC25A4, ORMDL3, SVIP, INS, SLC25A5, NPRL3, TBK1, PRKN, NPRL2, PIK3CB, TP53INP1, PAFAH1B2, PIP4K2C, PARK7, RAB3GAP2, SNX7, RNF31, OPTN, IFNA6, RAB3GAP1, SIRT1, PLEKHF1, PIM2, SNX30, SUPT5H, ROCK1, RIPK2, RUFY4, PRKAA2, TMEM59, PIP4K2B, ARL13B, PIP4K2A, STK11, STING1, SH3GLB1, SNX18, RALB, IFNA8, PIK3C2A, ULK3, PRKD1, PLK2, SPTLC1, RNF152, PRKAA1, SCOC, SH3BP4, SNX4, TFEB, SESN1, SPTLC2, SESN2

Column: 41419_2024_6849_MOESM2_ESM.docx-8-Supplementary_Table_8_4
Genes (56): ATG14, ATP6V0A1, ULK2, ATP6V1E1, ATP6V1C2, ATP6V0C, VDAC1, ATP6V1B2, WIPI1, TRIM65, TRIM38, ABL2, ATG12, TRIM21, ATP6V0B, ZC3H12A, TRIM68, ATP6V0A2, ATP6V1G1, ATP6V0D2, ATP6V0E1, PRKAB1, ABL1, ATP6V1B1, ATP6V1D, VPS13D, ATP6V1A, ATP6V0D1, PRKAB2, PRKAG2, TRIM8, PRKAG3, WDR45, TRIM14, WAC, TRIM32, ULK1, ATP6V1E2, ATP6V0E2, TP53INP2, TRIM34, TPCN1, UFL1, TRIM6, TRIML1, PLIN3, ATM, ACER2, TRIM5, TRIML2, TRIM27, TRIM13, ATP6V1C1, UVRAG, TRIM22, PRKAG1

Column: 41419_2024_6849_MOESM2_ESM.docx-9-CDK5
Genes (44): HTRA2, MAPK15, CRYBA1, HSPB1, GAPDH, DAPK2, MAPK8, EXOC8, MTCL1, EXOC7, EXOC4, GPR137B, FBXL2, CTTN, FZD5, ERCC4, DDIT3, DCAF12, CSNK2A2, ITPR1, LAMP3, DNM1L, MFSD8, EP300, EXOC1, DAPK3, DRAM2, IFI16, HAX1, KAT8, CLN3, GBA1, ERN1, CDK5R1, HDAC6, KEAP1, GPR137, CISD2, DRAM1, DEPP1, MAPT, AKT1S1, FBXW7, CISD1

Column: 41419_2024_6849_MOESM2_ESM.docx-9-PIK3C3
Genes (44): UCHL1, PIK3R4, WDR41, RAB39B, VPS13C, SREBF2, HK2, VPS26B, PRKACA, RMC1, ATP5IF1, WDR24, RAB8A, RRAGC, RHEB, SREBF1, VPS26A, RRAGD, VPS35, MTCL2, USP33, USP13, TBC1D25, TPCN2, PSAP, DEPTOR, MFN2, RPTOR, MTCL3, SNX5, VPS29, ZMPSTE24, USP10, SNX32, CDC37, UBQLN1, RRAGB, TRIB3, UBQLN2, PIK3R2, SNX6, PYCARD, HUWE1, TECPR1

Column: 41419_2024_6849_MOESM2_ESM.docx-9-ATG4B
Genes (44): UBA5, GABARAP, ATG4D, ATG4C, AUP1, TEX264, GABARAPL1, WIPI2, IFNA1, KLHL3, DDRGK1, TAFAZZIN, LRBA, IFNA14, ATG16L2, IFNA5, UFC1, WDFY3, ATG3, RB1CC1, IFNA17, MAP1LC3C, RNF213, MAP1LC3B, BECN2, IFNA4, LGALS8, IFNA16, SQSTM1, RIMOC1, IFNA2, STBD1, PHB2, IFNA13, RETREG1, PJVK, GABARAPL2, RAB7A, UFM1, IFNA10, WDR81, ATG4A, IFNA21, RETREG3

Column: 41419_2024_6849_MOESM2_ESM.docx-9-ATG10
Genes (44): LAMTOR3, MLST8, CETN1, PGAM5, PCNT, LAMTOR1, FUNDC1, LAMTOR4, ATG9B, DYNLL2, MAP1LC3A, DYNC1LI2, ATG9A, DYNLL1, HBB, ZFYVE1, CHMP4C, PEX5, MTMR14, LAMTOR5, EPAS1, CSNK2B, DYNC1H1, IFT88, HSF1, CHMP7, MVB12B, CSNK2A1, NBR1, MTERF3, ATG101, MFN1, LAMTOR2, CHMP3, CHMP2B, DYNC1I2, DYNC1I1, CFTR, DYNC1LI1, MVB12A, HSP90AB1, CHMP2A, PLIN2, CHMP6

Column: 41419_2024_6849_MOESM2_ESM.docx-9-RNASE1
Genes (43): UBB, TUBB4A, UBE2V1, VPS37A, TUBA3E, UBC, TOMM20, VPS37C, TUBA4A, TOMM5, TUBA4B, TOMM6, TUBA1B, TOMM22, TUBA1C, TSG101, TOMM70, RPS27A, SLC38A9, TUBB2A, TUBA3C, TUBB1, TUBAL3, WDR45B, UBA52, TUBA3D, TUBA8, TUBA1A, VCP, SRC, TOMM40, VPS37D, VPS37B, UBAP1, TUBB2B, VPS28, TUBB8B, UBE2N, TUBB6, TUBB4B, TUBB3, TUBB8, VIM

Column: 41419_2024_6849_MOESM2_ESM.docx-10-Supplementary_Table_9
Genes (6): ATG12, SQSTM1, TOMM5, UBB, MTERF3, FUNDC1

Column: 41419_2024_6849_MOESM2_ESM.docx-10-Supplementary_Table_9_1
Genes (6): UBC, MAP1LC3A, TOMM6, SRC, ATG5, PGAM5

Column: 41419_2024_6849_MOESM2_ESM.docx-10-Supplementary_Table_9_2
Genes (6): PINK1, TOMM20, TOMM7, ULK1, CSNK2A1, MAP1LC3B

Column: 41419_2024_6849_MOESM2_ESM.docx-10-Supplementary_Table_9_3
Genes (6): MFN1, VDAC1, PRKN, CSNK2A2, TOMM70, TOMM22

Column: 41419_2024_6849_MOESM2_ESM.docx-10-Supplementary_Table_9_4
Genes (5): RPS27A, UBA52, CSNK2B, TOMM40, MFN2

Column: 41419_2024_6849_MOESM2_ESM.docx-11-Supplementary_Table_10
Genes (14): NLRP3, CASP1, TNFAIP3, RIPK3, PYCARD, CASP6, MAP3K7, RIPK1, RNF31, CASP8, FADD, RBCK1, ZBP1, PSTPIP2

Column: 41419_2024_6849_MOESM2_ESM.docx-23-Supplementary_Table_13
Genes (55): ALOX5, ABRACL, ANXA11, ARPC5, ARL2BP, ACAP1, APRT, ARPC2, ATRX, ALAS1, ARF5, APP, ARCN1, ALDH2, ADAM8, AP2A2, AP3S1, ADD3, B3GNT2, ANXA1, ATXN10, ATF4, ARRB2, BZW1, ACADL, ANXA5, ARPC4, ALOX5AP, AGPAT2, ATP8B4, ANXA7, COXFA4L3, ASNSD1, BOD1L1, ACVRL1, AK2, ANKRD13A, ANAPC13, ANO10, ABHD5, ADPGK, ARHGAP30, ATRN, AKR1A1, ANXA3, ARHGEF1, ARFGEF1, C1D, ARHGDIB, ADD1, AP2S1, ACTR3, ABCA13, ACTN1, APPBP2

Column: 41419_2024_6849_MOESM2_ESM.docx-23-Supplementary_Table_13_4
Genes (55): PDZD8, NMT1, PDCL3, NIN, PDIA3, PARK7, PADI4, NDUFV3, NHSL2, NDUFC1, PGLS, PGAM1, NDUFB5, NOTCH1, NFE2, PLP2, POMP, PLSCR1, PDIA6, COXFA4, PGLYRP1, NDUFA8, PPIB, PPIA, PGD, PITPNA, NRAS, NDUFB6, NPEPPS, PFN1, NDUFB10, NDUFV2, PLBD1, NDUFB11, PDCD6, NFU1, PNKP, PGK1, PLEC, PACSIN2, NDUFS6, NUCB2, PPP1CA, PLXNC1, P4HB, NDUFS4, NDUFB7, NFIC, PHF20L1, NDUFA13, NDUFB8, OAZ1, OLFML2B, PPM1M, NSA2

Column: 41419_2024_6849_MOESM2_ESM.docx-24-CALR
Genes (57): EIF3C, CD81, CD164, CHURC1, CNN2, CYB5R4, DOCK8, CMPK1, COX7B, CCND3, EIF3M, COX5A, EIF3E, CSNK2A1, COPE, DACH1, CD63, CCT2, DBNL, CPNE3, CRISPLD2, DHRS7, COX6A1, DEGS1, CTSC, DCTN3, CLTC, CLEC4A, CAMP, COMMD1, COX4I1, EIF3K, DDX46, CEP19, CD47, DSTN, CTNNA1, EEF1A1, CYBB, CYFIP2, CEACAM1, CIB2, EIF3H, CMAS, CUEDC2, CAPNS1, DHRS9, DHRS1, CYBA, CDADC1, CAPG, CKAP4, CD177, CCDC88C, CD38, CEBPE, CLEC12A

Column: 41419_2024_6849_MOESM2_ESM.docx-24-PRELID1
Genes (57): PSMD6, PSMB3, PSMB4, RPL11, PSMA2, PSMC2, PRNP, RPL36AL, RINL, RPL19, RPS17, RPL7, RPS18, PRKAB1, RAB6A, PSMD13, PSMA7, RPL3, PYCARD, RPS20, RBFA, PSME4, RPL8, REEP5, RPS19, PYGL, RPL28, PSMB1, RNF10, RPL13, RPL24, RPS15, RANBP9, RPL10A, RPL4, RPL7A, RASA2, RAB3D, RPS25, RPL10, RPL6, PROK2, PSMC3, RPS24, RPL14, RNF20, RAB24, PSMA4, PSMD14, RNASEH2C, RPS2, PSMB2, RPLP0, PSMB6, RPL12, RPL15, RBM3

Column: 41419_2024_6849_MOESM2_ESM.docx-25-EIF4E3
Genes (57): HP, HSP90B1, GAPDH, IQGAP2, FAM107B, FCHO2, G6PD, FGFR1OP2, HNRNPD, EIF5A, GRK6, ETFB, HJURP, HHEX, IL17RA, GCA, EIF4G2, EIF5B, GLYR1, LAMTOR4, GAS7, IL16, FLOT2, ITGAM, GDE1, GNG10, EXOC3, HK3, GLUD1, KCTD12, HNRNPA2B1, FERMT3, FLOT1, GPR84, INHBA, F5, GATAD1, KIAA0513, HDLBP, FLNA, EMP3, HIPK1, IKZF1, FMO5, HNRNPF, FIS1, ILK, GLRX, FAR1, HSD11B1, GPI, GRN, KLHDC4, GOLIM4, ETHE1, KLHL6, ITGB2

Column: 41419_2024_6849_MOESM2_ESM.docx-25-RPS3
Genes (57): TACC1, SMIM14, TBCA, SYNE1, RPS8, SSR3, SARNP, RSBN1L, SRP9, STIM2, SUMO2, SPCS2, SRSF3, RPS6KA1, RPSA, SNAPC5, S100A13, SEC61B, S1PR4, SRP19, SPCS1, SCRG1, TBCB, RPS5, RSU1, SRP72, SNRPD3, SNX4, STK16, SRSF9, STIM1, SLC27A4, RPS4Y1, SCP2, RPS6, SEC61G, SMIM7, SRI, SLC25A24, SUGT1, SLK, SDHB, SERBP1, SERPINB1, SMDT1, SH3BGRL3, SFR1, SEC11C, STXBP5, STK4, S100A8, S100A9, TBC1D8, STXBP2, SSR4, SUN2, TBC1D2

Column: 41419_2024_6849_MOESM2_ESM.docx-26-LASP1
Genes (42): LDHA, NCF1, LDHC, MMP9, MRPS14, LTB4R, MGST2, MTMR3, LTA4H, LBR, MAP2K4, MAP1LC3A, MYH9, LILRB3, LRRFIP1, METAP2, NDUFA1, MED10, NDUFA11, MDH2, MMP25, NCOA4, MRPS18C, MYO5A, NABP1, MAN2A1, MMP8, LTF, MSRA, LGALS3, NAP1L4, LIMD2, LIPG, NACA, MAPK13, METTL9, MYL6, NAPSA, LMO4, MPC2, MRPL20, LCN2

Column: 41419_2024_6849_MOESM2_ESM.docx-26-TCP11L2
Genes (41): TRIOBP, TRAK2, YBX1, TMEM160, TPR, YWHAB, VDAC3, TUBA4A, TMED2, TMEM258, TMED9, TXNDC17, THRAP3, WDR1, THBS1, CDC50A, TNKS2, TMEM256, TSC22D4, TECR, TIRAP, VDAC2, TPM3, TMEM40, TLN1, YEATS4, YWHAZ, TM9SF3, WDR26, VCP, VCL, TMX3, TP53INP2, TKT, UQCRB, TXNDC9, TRAM1, TMEM120A, ZFHX3, TRAPPC4, YWHAE
